Paper: PMC9885449
Source: Rummagene, which extracts columns of genes from supplementary tables. Genes are given as human symbols even where the study used another organism, and not in the table's order.

Column: PRO-32-e4565-s001.xlsx-Comparison_of_map_elements-Unnamed_1
Caption: IL6 to neuronal pathways (GSK3B and CTNNB1). The full table is available in Appendix **S1**  Appendix S1. Supplementary materials  Click here for additional data file
Genes (512): ABCB7, ACAD9, ACO1, ADAM17, AGER, AGTR1, AKT1, AKT1S1, ALDOA, AMBRA1, APAF1, APC, APOE, APP, ATF6, ATG10, ATG101, ATG12, ATG13, ATG14, ATG16L1, ATG3, ATG4B, ATG5, ATG7, ATP5F1A, ATP5F1B, ATP5F1C, ATP5F1D, ATP5F1E, ATP5IF1, ATP5MC1, ATP5MC2, ATP5MC3, ATP5ME, ATP5MF, ATP5MG, ATP5MGL, ATP5PB, ATP5PD, ATP5PF, ATP5PO, ATPAF2, BACE1, BAD, BAG1, BAG2, BAG3, BAG5, BAK1, BAX, BBC3, BCL2, BCL2L1, BCL2L11, BCS1L, BDNF, BECN1, BID, BNIP3, BNIP3L, BOLA3, BTRC, C3, CALM1, CALM2, CALM3, CAMK2B, CAMKK2, CAPN1, CAPN2, CASP1, CASP12, CASP2, CASP3, CASP6, CASP7, CASP8, CASP9, CAT, CCL2, CCL4, CCL4L1, CCN4, CCNB1, CCND1, CCNE1, CD14, CD36, CDC37, CDC42, CDH1, CDK1, CDK2, CDK5, CDK5R1, CDKN1A, CDKN1B, CFL1, CFLAR, CHRM1, CHUK, CLPB, COX10, COX14, COX15, COX4I1, COX4I2, COX5A, COX5B, COX6A1, COX6A2, COX6B1, COX6C, COX7A1, COX7A2, COX7A2L, COX7B, COX7C, COX8A, COXFA4, CREBBP, CSNK1A1, CSNK2A1, CSNK2B, CTNNB1, CUL3, CXCL1, CYCS, DAB1, DAPK1, DDIT3, DEPDC5, DEPTOR, DIABLO, DLG4, DNAJB1, DNAJB2, DNMT1, DYNLL1, E2F1, EGFR, EIF2A, EIF2AK3, EIF4EBP1, ENO1, EP300, ERN1, ESRRA, EXOC1, EXOC2, EXOC3, EXOC4, EXOC5, EXOC6, EXOC7, EXOC8, FADD, FAF1, FAS, FASLG, FASTKD2, FBP1, FBXW7, FOS, FOXO1, FOXO3, FOXRED1, FTH1, FYN, FZD1, G6PD, GABARAPL1, GABARAPL2, GABPA, GAPDH, GCLC, GCLM, GNAQ, GPI, GSK3A, GSK3B, GSR, HAX1, HGS, HIF1A, HK1, HMGB1, HMOX1, HSP90AA1, HSPA4, HSPA5, HSPA9, HSPB8, HSPD1, HSPE1, HTRA2, ICAM1, IDE, IDH3A, IFNG, IGF1, IGF1R, IKBKB, IKBKG, IL1A, IL1B, IL1R1, IL2, IL4, IL6, INS, INSR, IREB2, IRS1, ITPR1, ITPR3, JAK2, JUN, KAT2A, KCNIP3, KEAP1, LAG3, LAMTOR1, LAMTOR2, LAMTOR3, LDHA, LDHB, LEF1, LIMK1, LMNA, LONP1, LRP5, LRP6, LRP8, LRPPRC, MAF, MAP1LC3A, MAP1LC3B, MAP2K1, MAP2K3, MAP2K4, MAP2K6, MAP2K7, MAP3K7, MAPK1, MAPK12, MAPK13, MAPK14, MAPK3, MAPK8, MAPT, MARK2, MDM2, MLST8, MMP3, MMP9, MPC1, MPC2, MT-ATP6, MT-ATP8, MT-CO1, MT-CO2, MT-CO3, MT-CYB, MT-ND1, MT-ND2, MT-ND3, MT-ND4, MT-ND4L, MT-ND5, MT-ND6, MTOR, MYD88, NAF1, NAMPT, NCOR2, NDN, NDUFA1, NDUFA10, NDUFA11, NDUFA12, NDUFA13, NDUFA2, NDUFA3, NDUFA5, NDUFA6, NDUFA7, NDUFA8, NDUFA9, NDUFAB1, NDUFAF1, NDUFAF2, NDUFAF3, NDUFAF4, NDUFAF5, NDUFAF6, NDUFB1, NDUFB10, NDUFB11, NDUFB2, NDUFB3, NDUFB4, NDUFB5, NDUFB6, NDUFB7, NDUFB8, NDUFB9, NDUFC1, NDUFC2, NDUFS1, NDUFS2, NDUFS3, NDUFS4, NDUFS5, NDUFS6, NDUFS7, NDUFS8, NDUFV1, NDUFV2, NDUFV3, NEDD8, NFE2L2, NFKB1, NFKBIA, NFU1, NGF, NGFR, NLRP3, NMRK1, NOS1, NOTCH1, NPC1, NPRL2, NPRL3, NQO1, NRF1, NTF3, NTRK1, NTRK2, NUBPL, OXCT1, P2RX7, PARL, PARP1, PDK1, PDP1, PDPK1, PFKFB3, PFKM, PGAM4, PGAM5, PGD, PGK1, PGLS, PHLPP1, PIK3C3, PIK3R4, PIN1, PINK1, PKLR, PMAIP1, PMPCA, PMPCB, POLRMT, PPARA, PPARG, PPARGC1A, PPP1CC, PPP2CA, PRDX1, PRDX3, PRKAA1, PRKAA2, PRKAB1, PRKAB2, PRKACA, PRKAG1, PRKAG2, PRKAG3, PRKCA, PRKCI, PRKD1, PRKN, PROX1, PSEN1, PSMA5, PSMD9, PTEN, PTGS2, RAC1, RALB, RB1CC1, RELA, RELN, RHEB, RHOA, RICTOR, RPS6KA1, RPS6KA3, RPS6KB1, RPTOR, RRAGA, RRAGB, RRAGC, RRAGD, RUBCN, RXRA, RYR3, S100A8, S100B, SCO1, SCO2, SDHAF1, SDHB, SDHC, SDHD, SESN2, SESN3, SIRT1, SIRT2, SIRT3, SIRT5, SKP1, SKP2, SLC25A27, SLC25A4, SLC2A1, SLC38A9, SLC40A1, SLC7A10, SNCA, SOD1, SOD2, SQSTM1, SRA1, SRC, SREBF1, ST13, STAT3, STK11, STUB1, STXBP1, SURF1, TAB2, TAB3, TACO1, TFAM, TFB1M, TFB2M, TGFB1, TH, TIMM17A, TIMM17B, TIMM23, TIMM44, TIMM50, TLR2, TLR3, TLR4, TLR9, TMEM70, TNF, TNFRSF1A, TOMM20, TOMM22, TOMM40, TOMM5, TOMM6, TOMM7, TOMM70, TP53, TPI1, TRADD, TRAF2, TRAF6, TRAP1, TREM2, TSC1, TSC2, TXN, UBA1, UBQLN1, UBQLN2, UBQLN4, UCP2, UCP3, ULK1, UQCR10, UQCR11, UQCRB, UQCRC1, UQCRC2, UQCRFS1, UQCRH, UQCRQ, VCAM1, VDAC1, VEGFA, VLDLR, VMP1, VPS26A, VPS29, VPS35, WIPI2, WNT1, WNT3, XBP1, XIAP, XRCC6, YY1, ZFYVE1
